Source: Rummagene, which extracts columns of genes from supplementary tables. Genes are given as human symbols even where the study used another organism, and not in the table's order.

Genes (2153): POGLUT1, ZSCAN12, MRPS16, C1QC, COX17, GRIA4, HLA-A, SEMA6D, EMID1, IFITM3, IRS2, SGK1, C3, TMEM218, C4A, GJC1, PPFIA2, LPIN1, RASGRP2, ERC1, ATP6V1G2, FAM86B1, DHRS1, CAPZA2, MORF4L2, PPIL3, DNAJC15, WSCD1, NFIL3, THOC3, DRD1, ARPP21, PTPRR, GPSM2, CD74, SERINC2, MED14, ARL17A, CFAP97, MAL2, GSTT1, TLE2, PBX1, PTPN9, CD55, CA13, SOX9, TERF1, ACYP1, AVPI1, USP4, UTP14A, ZNF84, ST6GAL2, RFXANK, RPA2, UBE3B, MIX23, HIF1A, MAPK8, PSMB4, CHI3L1, H6PD, GNA13, EXT2, SST, TMEM163, MRE11, GCLM, ANKH, SCD, VTI1B, MFN1, LPAR3, HMGN1, ACSL3, KMT2E, MKLN1, MEF2D, ZDHHC4, WSB2, PFDN5, PLSCR4, GSTA4, HR, FOXK2, KLC2, CAMLG, EPHA4, SRPK2, JAKMIP2, CIRBP, SOCS4, UVSSA, SALL2, MAGEL2, VWA8, MRPL9, LRPPRC, CCAR1, ATF3, PRKAA2, LRRC8D, UQCRQ, MT-ND2, USP25, SEMA6A, SLC25A27, SLC35E2B, GRB2, LMF1, LGMN, ZYG11B, SORCS1, SLC25A33, SERF1B, FTO, RRP7A, TMEM38B, RARS1, MCL1, WDR27, JPT1, DNTTIP1, KLRC2, MINK1, GNAL, TNFRSF10B, CHMP2A, EFCAB14, RAB3A, IFI44L, TSPAN5, MAFF, PRKRA, CRY1, FBXO3, PLXNA4, RBFOX1, METTL5, TBR1, TIMM10, SPRY2, MRPL21, SRSF7, DNAL4, VPS13C, EIF2AK4, ZNF25, AFTPH, SCML1, APC, GIGYF1, TMX4, NAP1L2, GSPT1, OXTR, ADO, OLFML3, KIFBP, CTNNA1, PROM1, TIMM13, GTF3C2, KMT2A, PDS5B, PAK1, ITIH5, EIF2A, SRD5A3, EIF1, KBTBD7, DCAF12, PRKRIP1, PROX1, SLC9D1, UBE2D1, STMN1, MORN4, CDK12, LARP6, COX11, ELOVL5, S100A13, DIP2B, ESRRG, FSTL5, SLC9A3, SCG5, CKAP2, EPM2AIP1, GLMN, SBK1, PPAT, PNMA2, CDV3, TADA1, PNOC, GSDME, LAPTM5, CILK1, FAM107B, ATP5PO, LMAN2L, PAFAH1B1, AASDH, MAGI1, SFXN4, RPS9, CRYZ, PHLPP1, FZD3, MRC1, HSPH1, UPB1, NR1D2, TOB2, CKS1B, ODC1, EIF4B, VWA5B2, DLD, GALNTL5, TRIM22, ITPKB, KDM3A, UBA6, TRAPPC4, PPIL4, PREPL, ATP6V1C1, PRPF18, PHC2, ME1, ADI1, MOCS2, PCNA, SEC63, CLTC, WDFY1, SUGP2, AKAP9, CCT5, FDFT1, SOX4, CCDC73, VPS45, HSPD1, KAT6A, B4GALT5, DCLK1, LGALS8, PCDHB16, TAX1BP3, SNX4, DND1, PTPRO, PPM1E, CASP8, PIGH, ZSWIM6, PIGC, SAE1, TMEM126A, PDXDC1, DNAJC8, TNS2, ANKRD37, RNASEH2B, N4BP2L1, DNAJC24, NEGR1, TM7SF3, PSME2, SMAD3, LONRF1, GSTZ1, OSTM1, SDR16C5, HDAC4, IFNGR1, DBN1, HIC2, FAM114A2, CHSY1, ELP4, FGF14, SRP19, UQCR11, RGMB, ZNF180, HP, TAF15, PLEKHB2, PCGF2, ACVR1B, BICDL1, SH3RF3, TIMP1, ACD, DHX15, MLXIP, EIF2B2, MRPL57, ZNF652, F3, FGF12, NPL, MYLK, SNRPA1, SP1, FIBIN, RAB3B, CAVIN2, SH3D19, CRISPLD1, ADAM28, TTLL1, MTOR, NDUFB2, EP300, XPO7, CD44, FLCN, RFLNB, CHML, GZF1, TJP1, LRRC1, ZNF483, ATXN1, RALGPS1, STX7, FAT3, ABL2, RNF175, IPO7, RND3, ABCA3, STYXL1, REV1, UBE2B, MPHOSPH9, SLU7, RARS2, DNAJA1, SRRM1, CEBPD, HOMER1, VEGFA, RNASEH2C, PANX1, SPOPL, RPL35, LAGE3, FRMD4A, YWHAG, SMN1, MSANTD4, BTN2A1, PCNX1, MUSTN1, ZC3H12C, BMPR1B, MFHAS1, ATXN1L, ATRX, UBQLN1, LSM14A, HPS3, SLC38A1, RBM23, FBXO22, UBASH3B, PALLD, CA10, ZBTB46, SELPLG, ATP2B2, MAGEH1, BCAS1, STXBP5L, EVI2B, NFS1, HNRNPL, MRPS30, TGFBR2, CEP70, ABHD13, GSTM1, NRXN2, UTP18, SKIC8, LAMTOR2, ST8SIA3, TCP1, ZNF589, PDIA6, ZDHHC11, SERINC3, PABPC1L2B, CACNA1E, HRK, CREM, CYP2E1, PRELP, ZNF189, PITPNC1, DDX21, LRSAM1, TIMM22, PDCL3, DLG3, RPS6KA5, ATP7A, HLA-B, NDE1, SOD2, CERS6, JUND, TUBB6, DYNLL1, KLF9, PHF21A, HMGN4, MX1, PSMD7, MT1F, VSTM2A, SRSF11, RPS26, SLC25A23, TRIM4, KIAA0319, ATF7IP2, MYO9A, MAML2, USP49, SNU13, GPC5, MAEL, XRCC1, ANKRD28, CCNYL1, KIFAP3, ABHD6, WASHC1, NEK3, IFI16, CREBL2, PDE8A, SLC2A3, FOXN3, KISS1R, ARL3, EPHX4, ERICH1, TIMP2, MED21, VSNL1, AKIRIN1, TRIM13, RFC2, FAM91A1, MXD1, NR4A2, ARG2, GCA, SHC3, NEFL, AHI1, BTG2, SSBP1, INPP5K, WDR77, MTPAP, C1QB, BAALC, TTF2, BZW2, AQP1, EMC4, LEPROT, ELL2, AKAP5, SRSF9, SEC23B, MAPKAPK2, HSPA12B, SNX32, H1-0, PHLDA1, SNAP29, SPRED1, ZNF765, ETV6, NFKBIA, ACACB, SEC22C, FAM167A, TMEM144, SIPA1L1, CLU, COPZ1, RAB1A, CCNY, SF1, PPA2, MORN2, UGP2, ZXDB, ENDOD1, TPMT, CDC42SE2, SENP3, RAE1, NDUFA11, ORMDL1, ADAM11, ARMC10, MRFAP1L1, P2RX7, ZBTB16, ARHGEF28, CNPY2, TLNRD1, TCFL5, SLC3A1, PAPSS2, GRK4, AIFM3, PITPNB, C1GALT1C1, ARPP19, FBXL17, ATP6V1D, EIF2B1, SIRPA, ZC3H6, EIF3C, CMPK2, TM2D3, ANK2, THOC7, PER3, N4BP2L2, NAXE, SEC11C, NDUFV2, APOD, NCAN, TMEM205, PLXNC1, ATP8A1, APBB1IP, RERGL, CCDC50, KHDRBS1, SMOC1, SLC30A7, GPNMB, CDH11, ANXA11, OXCT1, CCNB1, BBX, SNAP23, NPEPPS, CNOT2, LAMTOR5, NSG1, BTNL9, TMEM191B, PTGR3, DCTD, BIN3, SNRPN, ZSCAN18, DCAF8, CCDC127, BRWD1, FMN2, UQCRB, PSMD9, NUCKS1, TMTC1, FOS, CSMD2, TMEM80, CNN3, ASNS, VAMP1, LONP2, GAR1, GEM, CYP2R1, ACTR2, CIB2, ZNF415, ARF3, KCNIP1, KLHL27, ARID4B, SLC38A7, SLC14A1, SRGAP2, SDF2, ZNF430, MT2A, ZBTB40, ATP6V1A, SLC38A2, WNK1, CD59, XPNPEP1, LAYN, LANCL1, MT1H, AHCTF1, ID1, TADA2B, PAK4, DPH5, VMP1, LYRM1, RAN, NPAS3, RAD23A, AKT3, GPR85, SEC23A, IGFBP7, UNC50, AVL9, PSIP1, GADD45A, DNLZ, DEF8, TMEM17, EIF1AX, EDN1, RHOBTB3, API5, CRIPT, UBAP2L, PGK1, SAT1, CACYBP, DLG1, WARS1, TARBP1, CTSB, WDR48, FBXO9, AACS, APOO, PTEN, CX3CR1, METTL13, HIP1R, SFN, LNPK, RPL26L1, NAP1L5, PPP2R2C, RPS23, CREB5, CDRT4, POU3F2, CTDSPL2, RGS11, ATF4, AGAP9, SLC35B1, ZBTB2, SYNPO2, RPA3, PCNX2, KCNMA1, ATP5MG, SEC22B, RSL1D1, PDE4B, TMEM106C, MRPL41, ERAP1, NUB1, GFPT1, MEST, ABCB10, QPRT, TM2D2, DHRS3, UBTD2, COL20A1, CLCC1, TUBG2, ZNF678, ZNF451, MIEF1, ATP5F1C, MLLT1, ZMAT3, ZNF763, CPOX, TSPYL5, YIPF5, MRPL43, ITCH, EMP1, LIG4, ALDH4A1, MED20, ORC4, IFT20, TRA2A, TACC1, GRIN3A, MFF, RUFY3, GLRB, EIF3A, CDC42BPA, RPL13, TPST2, ARF6, MESP1, CLCN7, ZNF275, JMJD1C, USP30, TBC1D7, SCO1, RAB2A, DIO2, PSRC1, ZCCHC10, PLEKHO2, MOB3B, FGFR1OP2, VPS41, SV2C, SEC24A, CFDP1, FYN, ZNF322, TRPS1, NPAS2, TCEAL7, SERF2, UMPS, IFT38, RPA1, CNOT6, DKK3, IFITM1, TRA2B, ZNF280B, SSTR1, SAR1B, HSP90AA1, NTRK2, LHPP, SLC17A5, HES1, HSDL1, CELF2, PNMA1, ANP32A, ZBTB44, ACBD3, CALM3, SLC60A1, BTN3A3, UQCRC2, ZNF37A, CLCN4, SULT1A1, PRDX2, PPP1R12B, NFE2L2, KDM4B, PLSCR1, GMFB, SLC25A4, TDRD6, CEP63, KLHDC10, NBPF1, TAFA1, PDE1A, PAAF1, ANKRD6, RGS2, SPIRE1, HBEGF, SDC3, CYFIP1, GART, CD83, SERPINB9, RASD2, PSME3IP1, USPL1, SRP72, COG7, CALB1, RBBP5, ANXA5, LHX6, DDX42, MORN1, PCBP2, TSC22D2, MRPL53, CCNI, ARHGAP35, DDX47, CFL2, CTSH, PIK3R4, DHX36, EGFR, HMBOX1, WDR41, TPM3, KYAT3, COQ4, IRF2BP2, SLC25A37, REXO2, BIVM, DTX3L, TFCP2, IGF1, OSBPL11, MMUT, NEDD9, CHD1L, TRIO, DNAJC7, CTNND1, ATMIN, PDGFRA, UBE2J1, RBM17, SLC35E1, ZFP37, ST3GAL3, ISCA1, PDCD4, NEIL2, PIPOX, NEBL, IGF1R, IRAG1, VOPP1, MID1, EXOC3, UROS, ARL6, MMD, FAM161B, HLA-E, DPM3, HPR, HNRNPDL, TESK1, AEBP1, ATP5PF, ANAPC4, LGI3, AKR1C2, MIS12, RAPGEF2, P2RY1, MAGI2, ECHDC1, MT1E, PENK, ANKRD29, ASXL1, MCTP1, BTBD1, KCNAB1, FAM110B, TFB1M, UTP14C, ZNG1E, TPM4, AKR1B1, TNS3, SGCE, PLOD2, CLN8, CREBZF, YME1L1, ADNP2, CEP350, SLC2A1, MRPS10, TXNRD1, BAG3, PAWR, THEM4, CREB1, MED6, EPB41L4A, GTF3A, ERRFI1, ASS1, PGP, APOL2, NDUFB5, SYT11, SCG2, RBM18, NFIA, EXOC2, TMEM201, LYRM2, PSMB7, SMPDL3A, DDX25, KDM5C, DCUN1D4, NDUFB6, RBM8A, DNAJB4, SC5D, PGM1, ZCCHC2, SLC25A13, SLC32A1, CRYBB2, UBR5, GADD45B, SYNCRIP, TXLNA, IPO9, ZNF654, MESD, KALRN, AUH, ZNF346, BID, MDH1B, TBC1D22A, TSR1, CNTNAP2, WWOX, EXT1, FTH1, SLC16A2, SPA17, ZNF791, BOD1, AASS, MZT2B, PRDX4, NT5C3A, COQ10A, MBTPS2, MBNL1, DZIP3, PFKFB3, LRRCC1, CCAR2, TP53I13, ADD2, SLC38A9, CDS1, SLITRK1, ZFP90, PPP2R3C, BCL10, LAPTM4B, NDUFS4, DDX59, PRDX1, ANAPC7, MAPK14, ZNF503, CSF1R, PEX7, FAM20C, HERPUD1, ZNF506, C6orf62, PAIP2, RCHY1, MED25, UBE2G2, RGS10, TNS1, CMAS, NOL7, DDX6, SP3, RC3H2, RNF19B, PDIA3, TAF9B, PMAIP1, DIP2C, ITGB1BP1, GUCY1B1, RBP1, SATB2, PRICKLE1, TRIM27, ARMC8, SDCBP2, BCKDHA, DUSP16, GFAP, CPM, ZXDC, AKAP10, ERP29, GRPEL1, HPCAL1, EIF2AK1, SLC4A1AP, SRRT, MARK3, FNBP1, TSPAN13, LMBR1, MUC20, ANKRD18A, PPA1, ZFP36, ZFP36L2, TLN1, C1D, CTR9, SLC1A6, ZSWIM7, PAM, CNIH4, CDK6, ARHGEF7, NDN, ZNF638, HECA, ERBB2, ENPP5, UBE2G1, RAPH1, GPR19, ZNF32, STAG2, SVIL, COPS8, TFRC, DPP7, AFF1, CAST, AMZ2, CASP7, CHST7, ADARB2, ZNF226, TTC4, KPTN, SLC71A2, RSRP1, UBE2N, SRGN, ARHGAP33, STS, TBC1D9, ZFX, TMEM70, BMAL1, FASTK, PKP4, PCMTD1, SUMO1, RPS3A, IER2, TIPARP, CMPK1, ZNF557, ATG4C, IGFBP3, MOSPD2, ZNF337, AGRN, SPECC1, BTBD10, PUM1, TRNT1, AP1S2, APOC4, BOC, DDHD2, G0S2, SUPT4H1, CAMK2A, ASCL1, MAP2K5, ATP5MC3, RNF149, ZNF766, WNT3, HLA-DPB1, TMEM165, PHACTR2, MAP2K1, ACP1, EIF3L, EIF5, FBXO11, DSTN, ZNF805, VCAN, IDI1, NCOA3, AK2, TAS2R14, NSUN2, PIGA, KCTD6, NEU1, FAM120AOS, AP1G1, PIAS2, ANKRD9, TLCD3A, EIF2S1, CCDC106, GATC, BIRC6, PNMA8A, PPP1R10, KIDINS220, OPCML, EML2, HSPBP1, CTBP2, SELENOW, IKZF2, CALHM6, TRAPPC2, APOC2, POFUT2, SLC6A6, ATXN10, SAMD4A, MTX2, ANAPC11, USP47, SSR4, GABRG2, CDH2, PELI1, BRMS1L, APOOL, OCIAD1, LZTS2, ATP10B, SENP6, LPCAT2, UFSP2, PSMD10, ZCCHC14, TAFA2, APOC1, CDC123, PCF11, NELFB, KIAA2013, LSG1, POMT1, SLC25A26, HNRNPC, MTMR10, PPP1CC, MTR, IFI27L2, KLHL28, SGIP1, DPM2, RAB6A, KIF1B, RPRD1A, TUSC3, B4GALT1, IL17RA, CBLN4, TTC3, SEZ6L2, MAP4, HAPLN1, ATXN3, WARS2, ARC, RNF4, SNAPC5, OLA1, NBL1, DBP, DIDO1, ZBTB35, SLMAP, SCN2A, EGR4, DICER1, PUM2, ALDOC, PGM5, C1QL1, CHCHD1, SESN3, TMT1A, CLK4, CCNC, SLC44A1, TYW1, TNFRSF11A, DCLRE1B, CXCR4, H3-3B, NSF, DDAH1, CAMK2D, HBP1, PRICKLE4, HOPX, MPP2, ALS2, FLVCR1, ATP5PB, PCGF6, DPY30, ARL4C, TMEM177, MLF1, SLAIN2, DCP2, JUNB, ARRDC2, LIPT1, DUSP28, ELMOD1, DDR1, USP14, TMCO1, PXYLP1, ITPRIPL2, ZNF267, UBFD1, DHRS7B, CAND1, PPIG, ITPR2, LDHB, RNASET2, DUSP1, SH3YL1, SSR1, GGCX, NQO1, CCDC126, MED31, PPT1, CTBP1, UBE2D3, RIOK2, CH25H, SARAF, NUDT4, TINCR, TM4SF1, CAMSAP1, RBM15B, ATRNL1, SIK2, PHOSPHO2, MAF, RNF145, WTAP, PSMG1, RAD54B, TARS2, APLNR, BRD1, TUB, IDH1, PRSS23, NQO2, SYT7, NDST1, RABGEF1, H2AZ1, FGD4, RELL1, STIM2, ZNF148, SLC6A15, PPP1R3C, INTS10, SNAP25, MTUS1, RPL31, TAC1, CRH, NXPE3, CLEC2B, FAM149A, NUDCD1, TBC1D2B, BAG4, FAM222B, CHMP4A, DHX38, DPM1, PTGDS, NDRG2, RPS2, ADCK2, HSPA5, TM9SF2, CIBAR1, MLH3, MT1X, ADGRF5, TRAPPC5, PKIA, SETD6, UBA5, ZNF641, IAH1, PKNOX2, SLC6A1, IREB2, SPTBN1, POMZP3, PRKCE, NTAQ1, ETV5, PCMTD2, CPSF2, NAA50, RPN2, HSD17B14, HNRNPA0, GTF2H2, PNN, GPHN, PAQR8, C1QA, ADAMTS1, HLA-DRA, TMEM63C, RNF111, AMFR, FOXP1, PRKAG2, TRIM33, PDCD5, ADHFE1, RHOU, PARP8, CHD5, EML5, ACSL5, FAR2, TXNDC15, PDCD2, EGR1, PYROXD1, CDC42EP1, SKP1, ABHD12, PELO, PECAM1, NKAIN4, KLF2, TNRC6B, ZNF107, LIMK2, KANK1, FUT9, CFLAR, SEC31A, P2RY12, GTF2H5, SPRY4, TM2D1, GPM6B, SLC7A1, CHMP2B, NRCAM, COQ3, NCOA2, TGFB3, PMM1, BICD1, TIMM8A, SUCLA2, ACTR3B, ENTPD4, PCP4L1, SCFD1, TIPRL, FBXL2, PQBP1, NPTXR, TXNIP, POLB, ADGRL3, ARMCX2, PDHB, RAP1GAP2, KIF3A, PSMD13, NOP10, MEMO1, GNPTAB, BPNT2, CADM1, TAF9, MKNK1, SRR, PTPRB, LPCAT4, LCOR, CMTM6, FARP1, RPL41, USP53, HIPK2, NLK, EXOSC3, ZNF488, ZNF284, FH, SLC39A14, CABLES1, TCEA3, NT5DC3, MOAP1, BTBD3, ST6GALNAC6, CDC16, SLC35B4, HNRNPM, USP2, DLAT, TACR2, IMMP2L, PRR12, MTERF4, TBL1XR1, DHRS9, USP7, FRMD5, PPP4R4, ANKRD10, SLITRK4, NUP58, HLA-DRB1, COX5A, PRPF40A, FOSB, SPP1, LHFPL2, CRTC3, MT1G, MT1HL1, CPNE1, VDAC3, ZNF324, RFX4, RAD23B, PDCD6, ATG5, RAB3IP, SLC20A1, CETN2, LATS2, MFAP3L, RFC1, RANGRF, RNF141, POLE3, PLCXD1, GPR68, SULT1A3, ZP3, PEX6, CA12, IPO11, TRIM68, RHOQ, ZNF184, SDR39U1, PIGX, CHD2, CDYL, CYP4V2, ARHGDIB, SLC1A1, FAM120B, LAMB1, SORL1, IFIT5, PCGF3, RABGAP1, LAP3, SEZ6L, RHPN2, NRXN1, NRBF2, NR4A1, FBXO33, PHF19, PIK3C3, MNDA, MTHFD1L, LIMS1, RAC1, KPNA1, PRKCB, RNF20, DSTYK, SRSF10, GLIPR1, GMEB1, UBE2D2, PGM3, FKBP5, MCTS1, NCS1, KDSR, BBS7, POLR3A, EEF2K, MXI1, NLGN4X, PLPBP, CPEB4, FIGN, SSBP2, INO80D, KLF10, MGAT5B, NME2, ARL17B, MTBP, IMP4, ADCY7, DDIT4, ABCD3, MACROH2A1, SIN3A, ROBO4, APOLD1, KCNN1, LIN37, ZNF398, NDUFS8, CRHBP, RCAN2, SPIN2B, MAP2K7, AMACR, TRAPPC6B, ZKSCAN5, TMEM106B, RGS1, NMB, CD47, RTN4, AMOTL1, ERP44, SUMF1, LUC7L, SLC25A12, FGL2, LPAR1, NECAB2, NT5E, RRN3, NFKBIZ, CBX5, PDE4DIP, USP22, KLHL23, RABEP1, HSP90B1, LPL, FNIP1, RPAIN, NME3, DUSP11, LRCH3, HNMT, EFNA1, SQSTM1, DOK5, MCM4, ZDBF2, FYB1, HSPA8, TAGLN3, CRB1, NSMF, MAX, GFM2, CSMD1, AKAP12, IER3, NFYB, CBR3, PPP4R3B, PIN4, DCAF10, GPC4, N4BP2, TPM1, PPID, MMP28, TMEM183A, TXNDC11, TDRKH, TACC2, WASHC3, MOBP, YEATS4, MSTO1, MYOM2, NCAM1, SERPINI1, EPDR1, SERGEF, ARL8A, CUL4A, KCNH7, PGAP6, RYK, OSGEPL1, SYNPR, GABRA1, LNPEP, LTV1, CEP104, RCOR1, TRAF3, INSIG1, FAM3C, MRPL3, IFT22, CDKL2, NDRG3, ZNF441, GRIN2D, BEX2, ISCU, RPL4, ZNF697, ADIPOR2, TCP11L2, ANKRD42, RBM3, TTC32, BMI1, F11R, TRIB1, SEL1L, OGFRL1, CCT6A, GRPEL2, MSI2, ELP2, DOCK7, CACNA1C, PTGR1, GPATCH8, ME3, DZIP1, ATP1B3, CGGBP1, ACOT2, HEXIM1, MDH1, COG8, DAAM1, MAGEF1, ZNRF3, B3GLCT, KLHL9, EVX1, AKAP6, NAMPT, NAV1, ARHGAP5, ABCA1, GRK3, G3BP2, MAPK9, OAZ1, TP53INP2, FAM184A, ZMYM2, WNT10B, NF2, ZNF227, SKAP2, ACAT2, MOB1A, DDT, HECTD1, YBX3, CSNK1G1, PTPRN2, PPM1A, POLR2C, SEPHS2, HSF2, ALDH8A1, DIMT1, NDUFB3, SLC16A14, FUBP1, ETNK1, MANEAL, KLF12, HBS1L, PER2, PFN2, IER5, SURF1, COMMD1, MRPS27, FASTKD2, ZNF544, MBNL2, U2AF1, POLR2E, RTCA, BOLA2, NPTN, DRC8, PTPN20, NDUFAB1, PHKB, GRM1, ARMC6, PAMR1, SLC2A12, SYN2, ENTPD3, DBF4B, LUC7L3, FLT1, SMAP2, TLDC2, SRSF2, NAPG, SH3GL2, RFPL2, ZNF827, ARL13B, PRRC2C, PWP1, NETO2, PITPNA, FMNL2, ATP6V0C, LIX1L, PIK3R1, SH3PXD2B, EEF1E1, HNRNPH3, CYB5D2, THOC2, UBC, RBKS, MRPL18, SLC7A2, KIF21B, CUEDC2, AKTIP, NECAP1, IFITM2, TNFSF10, BCL6, ARMCX6, PRR13, PPARD, PLCB1, BLVRB, BTBD7, CDC42EP4, ASIC1, DEUP1, SERAC1, EIF5A, SRD5A1, PDK4, SPTLC1, SCARA3, KCNA1, PRODH, SIRT5, THAP2, PSMD5, ZNF382, RAP1GDS1, KPNA3, COXFA4, H2AC18, CDKN1A, CARMIL1, PIK3C2A, POLR2J2, MAPRE2, TCF4, RPF2, PACRG, BBS9, TRIM32, HSD17B1, SETD4, PFKFB2, PAFAH1B2, CDK2AP2, KIF3C, ELOVL7, NARS2, BLTP3B, METTL3, RASA1, AVIL, EGR2, RAB22A, RABGAP1L, BRI3, HLA-DPA1, AKR1C1, WWP2, PPP1CB, PPP4R2, SDC4, DACH2, GPR75, DYNC1LI1, SYNJ1, SHB, CAP1, DST, ASF1A, NGRN, PTK2, EIF4G3, TRIB2, USO1, RIPOR2, ASRGL1, UCHL5, COL16A1, METTL21A, NELFA, UQCRH, AKAP13, FKBP11, ACOT4, DDX17, ESYT2, OTUD1, MT1M, RYR2, CXCL14, HSPA1A, FAM107A, ZIM2, EEF1D, RASD1, PAN3, ZNF844, ZNHIT6, WDR26, STOML1, CHURC1, MAPK1IP1L, RSBN1, TRAPPC3, CLEC3B, TXNDC9, SPATA20, EPS15L1, AMOTL2, MEF2C, CLIP4, HNRNPA3, NME5, PRRX1, DNAJB5, NDFIP1, PIGW, SLC26A2, SLC11A2, SNRPF, PSMB10, PSD3, PXK, DPYSL4, FAM53B, NKTR, RXRA, POLR1D, VDAC1, FAM184B, SALL3, ZNF644, SIAE, MPC2, NHS, RORA, IFI27, DTNA, MRPL36, CCN1, SLC15A2, CSNK1A1, BRCC3, CITED2, KBTBD8, DPH3, PSMA2, MAOB, NSA2, SCCPDH, SERF1A, ATP5IF1, PDE8B, GALT, PDPR, ITGAV, ZNF331, STK17B, EIF4E3, ALCAM, RSPH1, PDK1, ARID1A, SKIL, NMRAL1, CLYBL, NFX1, ESD, CNRIP1, FAS, FLRT1, SNRPE, PLAT, GSTM5, CISD1, AHCYL1, EXOSC6, FTSJ3, SLC22A15, ALDH1A1, FBXL14, DAB1, RPS18, BAG5, SLC30A10, SNRNP27, AKR7A2, ELP1, RPS6KL1, CDC37L1, RIGI, PTPDC1, NUCLEOLIN, EGLN1, ALAS1, KLF6, CDK11A, ADAM23, NUMA1, QTMAN, THUMPD1, ARRDC3, NRARP, ADGRB3, RASSF4, S100A6, EPG5, ARMCX5, IARS2, NDUFA1, LMBRD1, ST6GAL1, CHMP7, CCT2, SBF2, USP31, NME7, DAB2, HBA1, DMXL1, ZNF302, CCDC82, NDUFV3, MIDN, AKAP11, DLG5, PSPH, PRPH2, GLG1, TRAF3IP2, UBE2V1, KIAA0232, ANKMY2, ZRSR2, ANKS1B, JTB, GSTM2, MIA3, SNX3, PTP4A1, ACADSB, ATOX1, PPP6C, DENND2A, ATP5MK, IQCE, PIGF, ROBO3, C1QBP, ZNF853, FGF13, PTS, ASAH1, PLPP3, INPP4A, STMN2, NOP16, RALGAPA1, ART3, ZDHHC24, ZFP41, ACER3, MAPKAPK3, ZBTB7A, MSH6, GCNT2, PRCP, PAPOLA, MSRA, EEF1A1, NAIP, TBC1D8, BRD10, CDC7, SLC16A9, UBE3A, PSAP, IRAK1BP1, CENATAC, PMEPA1, KANSL1, ACSBG1, R3HDM1, SEMA4B, CFAP36, PPP2R1B, KLF4, PCMT1, LRP4, THAP6, WSB1, COX8A, SLC25A45, FTL, MTRR, GREB1, GET3, NUP93, CGNL1, CEP41, PTPRA, ZCCHC12, VASH1, PPP1R2, SRSF8, ITGB3BP, DNAJB1, OR2L13, QKI, MAST2, ABHD5, POGK, KCNJ3, ANK3, SAR1A, ZSCAN26, COX7B, AGO2, STYK1, ZFAND1, RUFY2, SRSF3, CXADR, UBE2V2, RRP15, COMMD10, SDC2, AGGF1, SERPINE1, DNASE1L1, BMPR2, CBFA2T2, MAPK8IP1, HIF3A, HYDIN, PLCL2, SPCS2, PRPS1, FNBP4, RHOB, SLC30A6, UTY, ARID1B, FARSB, PBXIP1, GPRASP1, HMGCR, CTTN, UXS1, PTGS2, JUN, EZR, HLA-F, HILPDA, RANBP9, EMD, YTHDF2, HIGD1B, MED16, CARD16, SLC16A1, CD53, PGAM1, NAP1L1, EMP2, CDC42
Column: pone.0009970.s002.xls-ctrl-Gene_symbol
Caption: depression (Red in Figure 3B–C; from less than −0.7 to greater than −0.2 values) (**File S2**)  Complete per-probeset amygdala-anterior cingulate cortex coordination levels and p-values.(0.75 MB XLS)  Click here for additional data file

Paper: PMC2848620
